Gene lists read by software from the paper's tables and supplementary files (Rummagene). Names were converted to human gene symbols, whatever the organism studied; row order is not kept.

Genes (9): ABCC5, CNTROB, COL2A1, CRKL, CRYBB2, POMT2, PRDM12, RELN, ROBO2
Column: v1.xml-Table_3-Gene

Genes (9): B3GALT6, CREBBP, GLI2, PIEZO2, POMT2, RXRA, SLC4A11, UGT1A8, USH2A
Column: v1.xml-Table_4-Family

Paper: PMC11245170
